Source: Rummagene, which extracts columns of genes from supplementary tables. Genes are given as human symbols even where the study used another organism, and not in the table's order.

Genes (22): PRUNE1, CCDC88C, ADAT3, DARS2, CCDC82, FA2H, POLR3A, MCOLN1, ZFYVE26, SACS, NT5C2, DDHD2, AP5Z1, ATXN3, NF1, FXN, HUWE1, SPG11, ABHD16A, SIL1, ERCC6, VLDLR
Column: 41431_2023_Article_1344.nxml-Table_1-Gene

Genes (20): DDHD2, SPG11, HUWE1, FA2H, ERCC8, DARS2, POLR3A, ZFYVE26, ERCC6, SACS, PRUNE1, NT5C2, CCDC88C, AP5Z1, ATXN3, CCDC82, SIL1, VLDLR, MCOLN1, NF1
Column: 41431_2023_Article_1344.nxml-Table_2-Gene_causative_variant_in_known_SCD_genes

Genes (25): SIL1, PTPRQ, FA2H, DARS2, DMXL2, HUWE1, ZFYVE26, MCOLN1, ADAT3, SACS, ATXN3, FXN, NT5C2, PRUNE1, VLDLR, NF1, ERCC6, SPG11, MFSD8, CCDC82, CCDC88C, AP5Z1, DDHD2, POLR3A, ERCC8
Column: 41431_2023_Article_1344.nxml-Table_3-Gene

Paper: PMC11499676
